Gene lists read by software from the paper's tables and supplementary files (Rummagene). Names were converted to human gene symbols, whatever the organism studied; row order is not kept.

Genes (10): CDKN2A, FGFR1, GRM5, IGF1R, MDM2, PLCB4, SLC2A1, SMAD3, TNFRSF10B, UBE2V2
Column: BMRI2020-8465068.nxml--Gene_symbol
Caption: cancer (Table 3). Summaries of the functions of all hub genes are presented in **Table 4**  Summaries for the function of 10 hub genesCDKN2AIGF1RMDM2SMAD3SLC2A1GRM5PLCB4FGFR1UBE2V2TNFRSF10B

Paper: PMC7201700
